Source: Rummagene, which extracts columns of genes from supplementary tables. Genes are given as human symbols even where the study used another organism, and not in the table's order.

Genes (6): DDX53 GAGE7 MAGEA1 SOX2 TP53 UCHL1
Column: jtd-13-06-3660.nxml--Antibody; jtd-13-06-3660.nxml--Indicators
Caption: well as better diagnostic efficacy. The specific values are shown in Figure 1 and **Table 4**  Diagnostic efficacy of single autoantibody detection and combined test of seven autoantibodiesP53PGP9.5SOX2GAGE7GBU4-5MAGEA1CAGECombined test

Paper: PMC8264704
